Paper: PMC8966396
Source: Rummagene, which extracts columns of genes from supplementary tables. Genes are given as human symbols even where the study used another organism, and not in the table's order.

Column: Table_1.docx-0-Antibody
Caption: Antibodies and clones used for phenotyping are listed in **Supplementary Table 1**  Click here for additional data file
Genes (13): CCR2, CCR5, CCR7, CD14, CD19, CD38, CD4, CD69, CD8A, CXCR2, CXCR3, CXCR6, NCAM1
